Paper: PMC2110893
Source: Rummagene, which extracts columns of genes from supplementary tables. Genes are given as human symbols even where the study used another organism, and not in the table's order.

Column: 1471-2148-7-196.nxml--Unnamed_0
Caption: and B domains, the transmembrane domain and the cytoplasmic domain exons were compared (Table **1**)  Relationship between dog CEA family members and human and mouse orthologsCEACAM1CEACAM16CEACAM18CEACAM19CEACAM20
Genes (5): CEACAM1, CEACAM16, CEACAM18, CEACAM19, CEACAM20
